Paper: PMC4718665 (part 3 of 3)
Gene lists read by software from the paper's tables and supplementary files (Rummagene). Names were converted to human gene symbols, whatever the organism studied; row order is not kept.

Column: pone.0147027.s010.xlsx-Sheet1-Supplementary_Table_S10_Common_Genes_from_Differential_Gene_Expression_Data_Standard_Time_vs_Time_Shifted
Caption: ribosome family proteins were among the most down-regulated genes in the Early Phase (see **S10 Table**)  Common Genes from Differential Gene Expression Data: Standard Time vs. Time Shifted.(XLSX)  Click here for additional data file
Genes (31): ATP8B4, ATRN, AVEN, BLNK, CAMK2D, CD274, CDH10, EBF1, EPSTI1, EXOC4, FCHSD2, IFI16, KDM6A, MARCHF1, MGAT4A, PDGFD, QTMAN, RUNX1T1, RYBP, SCFD2, SIK3, SLC2A13, SMYD3, STAG1, TDRD7, TMEM163, TNFSF10, ZEB1, ZEB2, ZFAND3, ZNRF2

Column: pone.0147027.s010.xlsx-Sheet1-Unnamed_1
Genes (22): ALOX15, CD52, CDH23, CDK11B, LAPTM5, LDHB, PRKAR2A, RAB5C, RPL11, RPL13, RPL32, RPL4, RPS20, RPS25, RPS27A, RPS4X, RPS7, STMN1, TMA7, TMED9, TMSB4X, UQCRH

Column: pone.0147027.s010.xlsx-Sheet1-Unnamed_3
Genes (16): AKAP13, AKAP8L, ARID1A, CAMK1D, DIP2B, EXT1, GNL3L, LSP1, MGAT4A, PACS1, PHF21A, PRKCB, SIK3, TMEM163, TMEM164, ZFAND3
